Gene lists read by software from the paper's tables and supplementary files (Rummagene). Names were converted to human gene symbols, whatever the organism studied; row order is not kept.

Genes (7): MT-ATP6, MT-CO2, MT-ND1, MT-ND4, MT-ND6, PTMA, SET
Column: fnins-15-791544.nxml--Gene_name
Caption: were presented in Supplementary Table 2. The DEGs with m6A methylation was indicated in **Table 3**  Top 20 of input differentially expressed Genes with m6A methylation in NS groupMT-CO2MT-ND6SETERICH3SFXN3PTMALRRC75A-AS1MT-ATP6MT-RNR1PLEKHA4PRRC2CDDX21MALAT1SAMHD1MT-ND4LMNAMT-ND1HSP90AB1MT-RNR2RPL18

Genes (16): AMOTL1, BCL2L1, CASC3, EIF3B, EMP3, ENO1, FILIP1L, HSP90AA1, HSP90AB1, JUNB, MAP4, PTK2, RAB10, RPS15, RPS23, STIP1
Column: fnins-15-791544.nxml--Gene_ID

Paper: PMC8689127
